Paper: PMC9231008
Source: Rummagene, which extracts columns of genes from supplementary tables. Genes are given as human symbols even where the study used another organism, and not in the table's order.

Column: mmc1.docx-1-Supplemental_Table_2_Differentially_expressed_genes_with_FDR_P_0_05_for_the_comparison_of_any_rejection_vs_no_rejection
Caption: Supplementary File (Word)
Genes (62): ADGRG1, ADRB2, CD14, CD160, CD163, CLC, CMTM7, CTSD, CXCR4, DAAM2, DGKH, DICER1, DPP8, EIF4G3, ELOC, EXOC6, FGFBP2, FKBP5, GBP1, GBP2, GBP5, GFOD1, GRB10, HOMER3, IFI27, IKZF2, IL18R1, IL1R2, KANSL1, KDM6A, KIAA1671, KLRD1, LAPTM5, LLGL2, MYOF, NKG7, OGA, OSCAR, PATL2, PPP2R5C, PRIM2, PRR5L, PRSS23, PSMB9, QTMAN, SLAMF7, SLC29A3, SMAP2, SPG11, STAT1, SYNE1, SYNE2, TBX21, TIMP1, TMEM127, TMEM144, TNFAIP3, TUT7, USP28, ZBTB16, ZDHHC19, ZEB2

Column: mmc1.docx-2-Supplemental_Table_3_Top_10_most_activated_upstream_regulators_for_Any_rejection_vs_no_rejection
Caption: Supplementary File (Word)
Genes (6): CD40LG, IFNG, IL2, STAT1, TLR4, TNF

Column: mmc1.docx-3-Supplemental_Table_4_Top_10_differentially_expressed_genes_with_FDR_P_0_05_for_the_comparison_of_any_rejection_vs_pristine_biopsies_sensitivity_analysis
Caption: Supplementary File (Word)
Genes (10): ETV7, GBP1, GBP2, GBP5, HOMER3, NKG7, PATL2, SLAMF7, STAT1, ZEB2

Column: mmc1.docx-4-Supplemental_Table_5_Differentially_expressed_genes_with_FDR_P_0_05_for_the_comparison_of_ABMRh_vs_no_ABMRh
Caption: Supplementary File (Word)
Genes (29): APOL6, BATF2, CD160, CD274, CDA, DBNL, FAS, FCGR1A, GBP1, GBP2, GBP4, GBP5, HOMER3, IFI27, IRF1, LACTB, LAPTM5, MYOF, PARP14, PARP9, PATL2, PRKACA, PSMB9, SERPING1, SLAMF7, STAT1, SUMF1, TNFAIP3, ZEB2

Column: mmc1.docx-5-Supplemental_Table_6_Top_10_upstream_regulators_of_ABMRh_vs_no_ABMRh_differentially_expressed_genes
Caption: Supplementary File (Word)
Genes (6): IFNB1, IFNG, IRF7, STAT1, STAT6, TRIM24

Column: mmc1.docx-6-Supplemental_Table_7_Top_10_differentially_expressed_genes_with_FDR_P_0_05_for_the_comparison_of_ABMRh_vs_pristine_biopsies_sensitivity_analysis
Caption: Supplementary File (Word)
Genes (10): ETV7, GBP1, GBP2, GBP4, GBP5, PARP9, PATL2, PSMB9, SLAMF7, STAT1

Column: mmc1.docx-7-Supplemental_Table_8_Differentially_expressed_genes_with_FDR_P_0_05_for_the_comparison_of_TCMR_vs_no_TCMR
Caption: Supplementary File (Word)
Genes (42): ASPH, BLOC1S1, CACNG8, CHD7, CLC, DAAM2, DGKH, DICER1, ERGIC1, FAM193B, FKBP5, GAPDH, GIGYF1, GRB10, HERC5, IFI27, IFI44, IFI44L, IKZF2, IL18R1, IL1R2, IL33R, KIF27, LLGL2, LSP1, MX1, OAS1, OAS2, OAS3, PFKFB2, PRRC2A, RALGAPA2, RNASE2, RSAD2, SIGLEC1, SLC29A3, SLC8A1, SMAP2, SYNE1, VWA8, ZBTB16, ZEB2

Column: mmc1.docx-8-Supplemental_Table_9_Top_10_upstream_regulators_of_TCMR_vs_no_TCMR_differentially_expressed_genes
Caption: Supplementary File (Word)
Genes (8): IFNA2, IFNL1, IRF1, IRF7, IRGM, PGR, PRL, RC3H1

Column: mmc1.docx-9-Supplemental_Table_10_Top_10_differentially_expressed_genes_for_the_comparison_of_TCMR_vs_pristine_biopsies_sensitivity_analysis
Caption: Supplementary File (Word)
Genes (9): ADGRG1, CLC, DGKH, DICER1, IL18R1, LLGL2, NKG7, SYNE1, ZEB2

Column: mmc1.docx-10-Supplemental_Table_11_Differentially_expressed_genes_with_FDR_P_0_05_for_the_comparison_of_pure_ABMRh_vs_pure_TCMR
Caption: Supplementary File (Word)
Genes (25): ALDH1A1, APOL6, BLNK, BPI, CD79A, DEFA3, GBP1, GBP4, GBP5, IFI44, IFI44L, LSP1, PARP14, PARP9, RNASE3, RSAD2, S1PR4, SERPING1, SIGLEC1, STAT1, TCL1A, UBE2L6, UMAD1, WARS1, ZCCHC2

Column: mmc1.docx-11-Supplemental_Table_12_Differentially_expressed_genes_with_FDR_P_0_05_for_the_comparison_of_HLA-DSA_vs_no_HLA-DSA
Caption: Supplementary File (Word)
Genes (48): ANXA4, BIRC2, C12orf75, CCDC69, CD163, CD1D, CD27, CHERP, CHP1, CHPT1, COPS3, COQ10B, CX3CR1, CYB5B, DPP8, EIF1B, ETFA, GLUD1, GTF2E1, IER5, KLF4, LRRC75A, MSMO1, MT-CO1, MT-ND1, MT-ND4, MTHFD2, MYLIP, PPP3R1, PSMD3, QTMAN, RAD23B, RHOQ, RNF182, SEC24A, SERPINB9, SLAMF7, SLC2A1, SLC66A3, STAT1, TGFBR2, TNFSF14, TTYH3, TUBB2A, TUBG1, UBE2D3, UBLCP1, WDR26

Column: mmc1.docx-12-Supplemental_Table_13_Top_10_upstream_regulators_for_HLA-DSA_vs_no_HLA-DSA_differentially_expressed_genes
Caption: Supplementary File (Word)
Genes (7): IFNG, IL4, IL5, KLF3, LONP1, TNF, XBP1

Column: mmc1.docx-13-Supplemental_Table_14_Differentially_expressed_genes_with_FDR_P_0_05_for_the_comparison_of_PVAN_vs_no_PVAN
Caption: Supplementary File (Word)
Genes (36): ANO6, AQP9, CAP1, CHMP1B, DNASE2, FRY, GNAQ, IFI27, IFI44L, IFI6, LY6E, MAEA, MT-ATP6, MT-ATP8, MT-CO1, MT-CO2, MT-CYB, MT-ND1, MT-ND2, MT-ND3, MT-ND4, MT-ND5, OAS1, OAS3, PPDPF, PPP3CA, QKI, RAD23B, RHOQ, RNF13, SOD2, TAF10, TMEM165, TMEM33, TPM4, ZNF281

Column: mmc1.docx-14-Supplemental_Table_15_Top_10_upstream_regulators_for_PVAN_vs_no_PVAN_differentially_expressed_genes
Caption: Supplementary File (Word)
Genes (9): DAP3, IFNA2, IFNL1, IRGM, LONP1, MAPK1, PRL, SIRT3, TCF7L2

Column: mmc1.docx-15-Supplemental_Table_16_Top_10_differentially_expressed_genes_with_FDR_P_0_05_for_the_comparison_of_PVAN_vs_pristine_biopsies_sensitivity_analysis
Caption: Supplementary File (Word)
Genes (10): ABI3, IFI27, IFI6, LY6E, MT-ATP6, MT-CYB, MT-ND1, MT-ND2, MT-ND3, MT-ND4

Column: mmc1.docx-16-Supplemental_Table_17_Differentially_expressed_genes_with_FDR_P_0_05_for_the_comparison_of_Polyoma_viremia_vs_no
Caption: Supplementary File (Word)
Genes (31): ABI3, BKGD, BNIP2, BRI3BP, DDX3X, GHITM, GPX1, HERC5, IFI27, IFI44L, IFI6, ISG15, LY6E, MAZ, MT-ATP6, MT-CO1, MT-ND1, MT-ND2, MT-ND3, MT-ND4, MT-ND5, MX1, MYO1G, OAS1, OAS3, PML, RSAD2, SH3BGRL3, TGFB1, XAF1, ZBTB18

Column: mmc1.docx-17-Supplemental_Table_18_Top_10_upstream_regulators_for_polyoma_viremia_vs_absence_of_viremia_differentially_expressed_genes
Caption: Supplementary File (Word)
Genes (8): IFNA2, IFNL1, IRF3, IRF7, IRGM, MAPK1, PML, PRL

Column: mmc1.docx-18-Supplemental_Table_19_Top_10_differentially_expressed_genes_with_FDR_P_0_05_for_the_comparison_of_polyoma_viremia_vs_control_excl_rejection_sensitivity_analysis
Caption: Supplementary File (Word)
Genes (10): ABI3, ADGRG1, CCL5, DDX3X, LY6E, MT-ND2, MT-ND4, NKG7, PRRC2A, ZBTB18

Column: mmc1.docx-21-Supplemental_Table_22_Differential_expression_statistics_of_the_10_ABMR_genes_in_two_independent_cohorts_with_ABMR_vs_No_ABMR
Caption: Supplementary File (Word)
Genes (9): AIM2, C1QA, C1QB, CCL4, CRTAM, GBP1, GBP4, GBP5, SLAMF7
